Paper: PMC10952233
Gene lists read by software from the paper's tables and supplementary files (Rummagene). Names were converted to human gene symbols, whatever the organism studied; row order is not kept.

Column: LARY-134-848-s001.docx-0-Gene_Symbol
Genes (7): MYH7 IGF1 PPARGC1A TFAM UXT B2M MSTN
